Paper: PMC4395516
Source: Rummagene, which extracts columns of genes from supplementary tables. Genes are given as human symbols even where the study used another organism, and not in the table's order.

Column: v1.xml-Table_1-Gene
Genes (13): B3GLCT, COL4A1, CYP1B1, FLNA, FOXC1, FOXE3, HCCS, NDP, PAX6, PITX2, PITX3, SLC4A11, TFAP2A

Column: v1.xml-Table_2-Gene
Genes (6): FLNA, HCCS, NDP, PAX6, SLC4A11, TFAP2A
